Gene lists read by software from the paper's tables and supplementary files (Rummagene). Names were converted to human gene symbols, whatever the organism studied; row order is not kept.

Genes (915): AGFG1, DHRS9, ZDHHC20, KDM4A, MEGF9, C1GALT1C1, ARHGAP21, AZI2, CAPN13, CLCN4, GABARAPL1, TMCC3, PDE4D, HINT3, ACP3, DGKH, NBPF10, CCR2, AUH, NAMPT, STXBP5, NEK7, EVI2A, PPL, WNK1, SEC62, FMN1, BRWD3, FGD4, GAPVD1, ACSL4, PLK2, BCL2A1, ZNF438, ARMC2, ERV3-1, ERLIN1, EDEM3, SBF2, NT5C3A, EFHC2, IKBIP, RPS6KA3, H3C6, GPR141, ABCC5, PRKAR2B, CDK14, TPST1, MBOAT1, SLC4A5, AMN1, SPTSSA, RNF24, PRKCE, NR4A2, TYW5, TM6SF1, ABCA1, ATP11B, MTF1, ATP9A, IL33R, ZNF630, ELL2, MAN1A1, USP15, ADCY7, ZNF763, FNBP1L, LRRC4, MAP2K6, HIPK3, ERGIC2, LGALSL, C6orf163, ABHD13, SEC61A2, SLC16A6, PKHD1L1, GLIPR1, MKNK1, ASAP2, TFDP1, NIBAN1, CREB5, FAM177B, CDC42EP3, SLC16A4, YWHAG, BTNL8, ST7L, KBTBD7, SDHAF3, ANKRD34B, F8, USF3, SCN9A, ARID4A, CLEC4A, KAT2B, SLC2A3, GLI1, JUN, RAB27B, ASPH, APOBEC3A, NEK11, ZNF354A, IDH1, ZNF20, CLEC5A, ARID4B, SAMTOR, CEP97, TOP1, KLHL2, CAPZA1, CYP4F3, RIOK3, IFT56, P2RY1, H2AC6, VEGFA, BEND2, C4orf33, FOXN2, TDRD9, ZNF429, HECW2, FAM8A1, DOCK4, AFF2, TNPO1, CPEB3, DYNLT1, RNF144B, ABHD5, PRRG4, LOC102723475, FNDC3A, MAP3K1, ABCA13, FAR1, GCNA, TNFRSF9, TMTC1, LAMC1, STK3, HNRNPLL, GBP6, IRAK3, ZNF281, PROK2, SH3BP5, CSRNP1, ABHD12B, RAPGEF2, DNAAF11, JAK2, RP2, GNA13, TAP1, ZRANB1, NKD1, FBXL3, INSIG2, NLRP3, MITF, CYB5D1, ZBTB18, MMRN1, OAT, TMEM169, DRAM1, TRPS1, SP110, PLA2G4A, LYZ, CXCR2, TCP11L2, ZNF185, SETD9, EXT1, ZNF608, CSGALNACT2, AIM2, MAK, NHSL2, TGFA, CDC14B, FKBP9, PDGFC, AQP9, KCNJ15, RAP2C, ANKHD1-EIF4EBP3, PFKFB3, PDE5A, BAZ2B, ERN1, KIDINS220, PIK3AP1, TIPARP, LTBP1, TRIM38, MDM2, ZNF697, EGLN1, CNIH4, KREMEN1, VCPIP1, EFCAB8, PFKFB2, TMEM144, LOXHD1, CDK5R1, APP, ZNF230, ATP6V1G1, CCDC71L, LANCL3, MED13, TNFAIP6, ZNF217, GPAT3, ZNF366, PNMA1, TRIM25, ITPRID2, PNPLA1, LIPN, ALDH1A2, OTULINL, MAPK14, CLK4, ADSS2, ROCK2, GUCY1B1, LIN7A, IL18RAP, GSKIP, USP49, PHACTR1, NSG2, TBC1D30, TBC1D8, DUSP6, CHSY1, ASNSD1, ARRDC4, KLF7, MSRB3, SPATA6, SPRY3, IRF9, IDI1, GPSM2, IGF2BP3, TLR2, H2BC7, TSPAN2, GPR160, WDR47, PKP2, HIVEP1, YPEL5, TRIM22, B2M, LPCAT2, NBPF26, ERBIN, S1PR3, EPAS1, NUDT16, SKIL, SHISA5, PHTF1, NFKBIZ, RNF146, MYO10, PRKAR1A, TAX1BP1, SYCP2, TLR4, MTARC1, APAF1, PPP1CB, TUFT1, PSTPIP2, CARD6, TSC22D3, RUBCNL, UBE2D1, NOD2, STON1, VCL, METTL25, GLRX, PPTC7, TRANK1, CSF2RA, CEP170, LONRF3, CGAS, RSBN1, ANXA1, FRY, SELENOT, IRS2, TCAF2, ZNF267, CLEC1A, ACER3, LHFPL2, RAB19, RNF169, DCAF4L1, PRUNE2, ADAM9, KCTD12, NBN, F13A1, ACSS3, ARG1, PLSCR1, SLC2A14, LMNB1, OSGIN2, SSX2IP, ABCG1, LDLR, HSD17B13, MFAP3L, ADAM17, GALNT3, ABCC4, SLC36A4, HIPK2, AMPH, TRIM56, NCOA2, ARFIP1, FAM185A, GASK1B, TET2, PHF13, TMEM252, ETFBKMT, DAPK1, PAPSS2, C4orf46, RMI1, HGF, KIF27, NFKBIA, ATP8B4, NSUN3, KMT2C, GNG10, ZFYVE16, ECT2, CLEC12A, FPR2, CCPG1, ANKRD28, EP300, RGS2, SPAG1, CMTM4, NHS, CPEB4, MACIR, TNFAIP3, CHD7, SORL1, PDCD1LG2, KLHL8, WASF1, USP25, NME8, IL1R1, FBXL13, QNG1, GUCY1A1, LAMTOR3, CCNG2, PDK4, TNFSF4, GET1, GAB1, CPD, PTGS2, SOD2, DGCR6, CASP5, IGF2R, AGTPBP1, PARP9, TLR5, LRRC37A2, NUDT4, KRCC1, KCNAB3, PPM1H, ATP6V1C1, TUBB1, MAP3K20, GZF1, LRRC37A3, VNN1, ERMAP, VCAN, CPEB2, PNPLA8, ANKRD33B, TRAFD1, SERAC1, RNF11, RAB33B, HERC3, SOS2, JAG1, SLC9D1, ARHGAP24, FOSL2, THBD, SFT2D1, HIF1A, MPZL3, CAPZA2, SORT1, IPMK, SLC38A2, H2BC4, TOPORS, ZNF486, MERTK, ANXA3, RESF1, LCOR, CD164, CD59, RRM2B, TOB1, SLC36A1, PIP4K2A, EGF, MANSC1, ZKSCAN7, KLHL5, KATNBL1, CASP4, RETSAT, CLEC2B, NFXL1, MIER1, DGKG, VPS29, MAML3, DCUN1D3, DNAJC25, LDLRAD3, XRCC4, CHURC1, TNFSF10, LONRF1, PHF20L1, ZNF844, CLEC7A, HAUS4, SETD7, SIAE, ZBTB16, SRGAP2, CEP19, TLR8, FAM91A1, BOD1L1, SLC9A8, MED13L, CCDC186, CYBB, GPN3, KBTBD6, GAPT, BLTP1, IFI16, FRMD4B, GBP2, ALPK1, DSC2, DENND2C, NTNG2, FCGR3A, DUSP1, UTY, ANAPC13, DISC1, SRPK1, STXBP3, HK2, MED12L, RABGEF1, DNM3, PPP1R3D, CLIC4, DICER1, B4GALT5, ZNF443, MCUR1, FCGR1A, TMCC1, APBB2, UBE2H, TIGAR, RICTOR, TP53INP1, SRGN, SLC1A3, TRIB1, ELOVL7, FAM151B, CLK1, TG, NAB1, VCPKMT, DMXL2, IFRD1, BMP2K, SLC49A4, TRPM6, MME, CFAP70, GTF2H2, PIGB, SP3, ARK2N, CDYL2, RASA2, MAPK13, F2RL1, CD302, HS3ST3B1, PLOD2, HIP1, STEAP4, DCPH1, ST20-MTHFS, CLEC4D, STK38L, CTBS, MX2, PPP1R12B, BMX, SLC71A2, LYVE1, SLC67A2, SAT1, BBIP1, CSF2RB, LYST, MCTP2, CDKL5, KIAA0319, HARBI1, AOC3, FOS, MFN2, HCAR3, OMG, H2BC18, SAMD15, EYS, TMX4, EPB41L5, F5, SPTLC2, ITGA1, ADAM19, TNFSF13B, TIAM2, TWSG1, ZNF93, ERMN, RALGAPA2, LRRK2, MCC, GCLM, MCTP1, FBXO9, NFAT5, TENM1, GTPBP2, ABCC2, SCLT1, PPP1R3B, PLAGL1, TRIM9, PDZD8, PDSS1, ANXA9, LIMK2, SLC37A3, IL1B, FCHO2, TERF2IP, STS, GABRR2, SIRT5, MAN2A2, TTC8, NOXRED1, NDUFB3, CLEC4E, PIAS2, SH3BGRL, FEM1C, H4C8, PXYLP1, PECR, HPSE, ZDHHC2, AVIL, STOM, ARB2A, FAM219A, PELI1, SLK, ELF1, HFE, SH3GLB1, SIPA1L2, FAS, BPGM, CCDC125, ACO1, ZNF117, DPY19L3, PAPLN, GPR27, MMD, E2F3, LIN54, CD55, FHIP2A, LYPLA1, CACNA1E, CD274, CXCR4, ABAT, IFNGR1, PLD1, MEMO1, ZNF669, FGFR1OP2, RNF2, TGFBR1, CYP1B1, ZNF222, TAB3, KDM7A, VNN2, DDX3Y, TMPPE, ZBTB34, FAR2, SMAD1, TMEM65, RAB3IP, SLC22A15, LSMEM1, ZNF396, FLCN, FLT3, IPO11, MOSPD2, TLR6, MYOM1, KL, FNIP1, ETS2, HYCC2, METTL9, TBK1, SLCO4C1, NABP1, KLF5, ENTPD7, WDFY3, ST6GALNAC3, TRIM21, CARD16, SLC44A1, TBC1D15, CSGALNACT1, SLA, CD58, AP5B1, CASP1, WASHC4, SIRPD, CALM2, C1D, TSC22D1, NCOA4, UGCG, LYSMD2, SLC35A5, TDRD7, QPCT, SELL, DRC8, VWA8, MTMR6, PLPP3, PAPSS1, KCNJ2, GRAMD1C, CREM, CD93, CTSK, SNX18, MIA2, C8orf88, APC, MYH10, FRMD3, RPGR, CDADC1, CREBRF, C2orf76, PIP5K1B, PTK2, C1GALT1, TANC2, BLZF1, MIDEAS, NSUN7, SLF1, NT5DC3, AOC2, CD24, OSBPL1A, TMEM272, FBN2, EPHB1, CR1, MAP3K2, OTUD1, ABHD17C, SLC40A1, HPGD, CSNK1A1L, TMEM170B, TTC32, SIAH1, TMED8, PIWIL4, GK, P2RY12, H2BC21, OSBPL8, HNRNPH2, SLC8A1, NAIP, MAGI3, KLLN, ANO6, TEX2, CAB39L, BTG2, SGTB, SPRED2, HORMAD1, MGAM, AFDN, PRKDC, TSNAX, SNX10, AMPD3, B3GNT5, SLC25A40, RNF103, NETO2, TCF7L2, MGAM2, HAL, TPK1, YOD1, PAG1, SPATA1, EXOC6, ZNF487, FGL2, NCKAP1, LILRA6, BCL6, ROCK1, ANKRD6, VWA7, CFAP54, NMI, KLF9, DDX3X, SMCHD1, CMTM1, SWT1, DCUN1D1, RB1CC1, POC1B, MARCKS, PJA2, ANKRD22, SAMSN1, TIFA, B3GNT2, PLEKHF2, GALNT7, CAVIN2, GKAP1, CNGA4, ARHGEF11, LY96, KIAA0825, SPOPL, PLEKHM3, CNTLN, BST1, HMGB2, BCAT1, DACH1, TSHZ3, SRGAP2B, LXN, JMJD1C, PAM, KCNE1, CCDC126, SLC26A8, UVSSA, ARHGEF12, MBOAT2, RHOU, CCDC121, KIF1B, TAFA2, TLR10, GNB4, SLC7A11, MPP7, IL1RAP, MEF2A, BLOC1S2, LRRN1, SULT1B1, RGS18, FOXO3, ITPRIPL2, FCGR3B, GCA, PRDM8, PLA2G12A, KYNU, PHLPP1, SLC31A2, FCAR, CRISPLD2, BACH1, PTPRC, SGMS2, ALPK3, BTBD19, CD46, AFF1, ACSL1, DDIAS, IL1RN, IGF1R, CYBRD1, PBLD, IRAK2, FUT4, FHDC1, MAP3K21, KLF10, NLRC4, ZDHHC17, UBE2J1, PLXNC1, NFIL3, CA12, LPIN2, XRN1, SESTD1, PRDM5, TRIQK, ANKS1A, CHMP5, PPP4R2, C9orf72, TLR1, C5, RASGEF1A, PKP4, BRCA1, DDX60L, CACNA1D, KCNH7, IL18R1, PPM1A, FKBP5, CNTNAP3, CFAP58, CEACAM1
Column: Table_1.xlsx-Sheet1-brown

Genes (196): FABP5, PIMREG, ERLEC1, FANCI, CDCA5, NUF2, TNFRSF17, FKBP11, FEN1, IFI27L1, UHRF1, EAF2, CCNB1, CCNE1, MCM2, ZWINT, CCDC150, TXNDC11, CHEK1, NEK2, PTTG1, CDK1, NUSAP1, ZBTB32, RAD54L, CDC25A, CENPA, BMAL2, CDKN3, KIF11, SLC16A14, TMEM106C, HJURP, TTK, RAD51, MZB1, SLC2A5, SKA1, RAPGEF5, AURKB, GINS1, PCNA, PCLAF, MYBL2, DIAPH3, BUB1B, ALDH1L2, NDC80, CDCA2, AUNIP, GINS2, PBK, SPC25, GLDC, SEL1L3, JCHAIN, TUBG1, PDIA4, CENPN, TOP2A, SPAG5, RBBP8, CLSPN, MKI67, KCNN3, CCNF, KIF2C, SACK1D, TPX2, COL24A1, DLGAP5, PLK4, PDIA5, KIF4A, CCNA2, TRIP13, CD38, ITM2C, SPATS2, GPRC5D, ESPL1, BHLHA15, AURKA, CEP55, TICRR, SSR3, NT5DC2, CDCA3, PYCR1, CDT1, FA2H, CHAC1, KIF18A, CIT, NCAPG, CDCA7, TRAM2, RUMY1, FOXM1, CENPE, WDR62, ABCB9, MANF, NET1, ANLN, CKAP2L, PLAAT2, CDCA8, CDC6, DEPDC1B, CENPW, E2F8, RUMY4, CHAF1B, HSP90B1, KIF23, IRF4, TYMS, CCNB2, PDIA6, GMNN, DEPDC1, SKA3, STIL, MCM4, SLC1A4, MELK, ESCO2, E2F7, HMGB3, TNFRSF13B, CCNE2, CDC20, MND1, TK1, MIXL1, TSHR, POLE2, KIF18B, DNAJB11, CENPF, EXO1, KIF20A, ARHGAP11A, CALU, GINS4, POU2AF1, CDC25C, KIF15, RRM2, ORC1, PLK1, PKMYT1, SDC1, POC1A, SELENOS, DTL, HMMR, MCM10, CAV1, KIF14, DSCC1, XBP1, KIFC1, ORC6, UAP1, OIP5, KNL1, SCD, CENPM, CDC45, BUB1, RUMY2, SEC11C, BIRC5, SPC24, HASPIN, SHCBP1, UBE2T, DERL3, DHFR, PHGDH, NCAPH, TROAP, ASPM, STMN1, KPNA2, GTSE1, CENPU, TXNDC5, MCM6, IGLL5, PSAT1, EZH2, TCF19, POLQ
Column: Table_1.xlsx-Sheet1-cyan

Genes (139): TNS1, UBXN6, HMBS, HBD, PPP2R5B, BCL2L1, PIGQ, NPRL3, POLL, GYPC, BBOF1, PRDX2, TIGD3, UBAC1, RNF187, OR2W3, HBM, AKT1S1, BABAM1, SSBP3, SLC4A1, UBE2O, YBX3, GFUS, AHSP, HAGH, TMEM86B, RUNDC3A, UBB, CDC34, AMPD2, DNAJB2, ACHE, GPR146, CRAT, INF2, STK11, PHOSPHO1, VWCE, PBX1, FIS1, MAF1, SMIM24, C9orf78, FBXO7, FAM117A, RBM38, TRIM10, RPIA, SH3GLB2, SLC48A1, LGALS3, TSPAN5, BAG1, BCAM, STRADB, KLF1, DPM2, MFSD2B, CCS, SLC6A9, ECSIT, GNA12, ST6GALNAC4, RILP, MIMS2, NME4, MRC2, TMCC2, PITHD1, SPTB, CNPPD1, KCNH2, PLEK2, OSBP2, ASCC2, HDGF, EPB42, B4GALT3, FZR1, GATA1, TMEM63B, ELOF1, ASF1B, SLC1A5, BSG, CARM1, HBA2, ANKH, NFIX, RAB11B, AP2A1, GLRX5, SLC6A8, HPS1, RNF123, LYL1, IGF2BP2, GUK1, PDZK1IP1, SERF2, ALAS2, TPGS2, SNCA, UBALD1, HBB, RAB3IL1, SLC25A39, BLVRB, KRT1, KANK2, PAGE2B, PRDX6, HBA1, OPTN, TESC, PSMF1, RANBP10, YBX1, SHARPIN, ELOB, TGM2, HBQ1, RAD23A, KEL, ANK1, IFIT1B, SELENBP1, EIF3L, TMOD1, CTSE, SRRD, DMTN, MYL4, FKBP8, GMPR, UBA52, GSPT1, PNPLA2
Column: Table_1.xlsx-Sheet1-darkgreen

Genes (121): SELENOH, PRDX4, MRPL52, COX7A2, PFDN6, MRPL40, MRPL15, UQCC4, COPS9, PDCD5, COA3, MRPL58, ATP5MC3, ZNF688, BPNT1, RPL26L1, ATP5MC1, MRPL21, UQCRQ, SMIM19, ERH, PHB1, TOMM22, RAN, ATP5F1C, COX5A, MRPL24, MRPL22, PSMA3, PSMD14, MRPS22, TMA7, GADD45GIP1, ATP5PO, MORN2, NDUFAB1, COA6, TIMM23, SNRPC, RANBP1, MRPL11, DPM3, MRPS7, CMC2, CISD1, MRPL33, MRPL27, NDUFA2, POLE4, ACAT2, COQ5, UXT, TBCA, CKS1B, RPL39L, NDUFA8, SUB1, TMSB10, DUT, OSTC, VAMP8, MRPL36, PPA1, RTRAF, MRPL14, SNRNP25, CYCS, NDUFS5, NENF, RPL36AL, PTRHD1, NDUFA6, PRIM1, MRPL20, NDUFB2, DPY30, NUP37, MRPL12, LSM1, UQCRH, AP1S1, PDZD11, HIKESHI, DBI, RIDA, RTCB, ATP5ME, MAGOH, TMEM258, CALHM6, PFDN2, COX17, DUSP12, ATP5MG, EMC6, RPS9, FAU, SKA2, COX14, SELENOW, TIMM8B, HCST, NME1, SLIRP, ACAT1, MRPS18C, CKS2, PRDX1, TMEM147, ALG5, RFC4, RPA3, SEC61G, TIMM17A, RBX1, LSM2, SMIM20, GTSF1, MRPL17, NFU1, NDUFA12
Column: Table_1.xlsx-Sheet1-darkorange

Genes (181): HMGN3, GEMIN6, MRPS21, NOP58, ZPR1, NDUFA5, NDUFAF2, LSM3, RPL34, RIOK2, SS18L2, RBIS, AIMP1, NDUFAF4, MRPS23, GNL3, HLA-DRA, PHF14, DCAF13, MRPL13, TRMT10C, RPL23, MRPL39, FKBP3, CFAP68, NDUFAF8, COPS8, FBXO4, BNIP1, MZT1, TRIAP1, CCT2, TCEAL8, NGDN, COMMD6, NDUFS4, PBDC1, RPS15A, MRPL47, NSA2, FUNDC2, RPS6, DNAJC2, RPS21, TATDN1, NIF3L1, RPS27A, ADSL, COMMD10, ZFAND1, MRPL35, C1QBP, HINT2, RWDD1, COX6C, GZMA, EIF3E, TPT1, DNAJC15, RPL11, LSM5, METTL18, BTF3, OCIAD2, PFDN5, GIMAP7, MRPS33, RPL4, TAF9, NSMCE4A, NIT2, SEM1, ORC5, MRPL48, MRPL45, COPS4, EEF1A1, PPIL3, ANXA2R, PPIH, TOMM20, SRSF7, RPL6, MAGOHB, NAE1, HDDC2, EEF1B2, SNRPD1, RPS17, MRPS28, NIFK, CWF19L2, CD52, ANAPC10, PUM3, BRIX1, UQCRB, RPL21, MRPL32, SOD1, RSL24D1, RPF2, FDX1, RPL27, RPL37, KLRB1, RPL39, RPL22, HAUS1, MRPL3, AK6, ABHD10, YAE1, FRA10AC1, SNRPE, POLR2K, RPSA, METAP2, EIF2A, RPS7, RPL35, BDH2, RPL41, DMAC1, LYRM2, NUDCD2, SMIM30, RPS23, NPM1, COXFA4, PAK1IP1, LPAR6, PPIA, MRPL1, XPA, RPL22L1, RPS20, ADH5, RPL31, RPS14, RPS29, METTL5, RPL15, RPL5, COX7C, RSL1D1, ZNHIT3, RPL26, RPS3A, ZNF32, RPS13, RPL24, ALKBH3, HINT1, MNAT1, TMEM126A, ZNF480, MOCS2, LSM8, CLNS1A, CD3D, IER3IP1, TOMM7, RPL9, RPS27, SNRPG, TIMM9, MRPS9, RPS24, GTF2H5, SNRPD2, RPS18, LDHB, MDH1, RPS25, FAM162A, RPL30, IFT74, RPL7, SNRPF, RPL35A
Column: Table_1.xlsx-Sheet1-darkturquoise

Genes (1065): YJEFN3, MCRIP2, SLC25A1, CISD3, ARHGAP22, OSBPL7, ADA2, TCEA2, PDE6G, ICAM2, RELL2, XXYLT1, PLAAT3, GSTM3, CASTOR1, FAAH, UQCC3, SFTPD, UNK, SLC2A8, NOSIP, WFS1, IQSEC2, NOB1, FBXO31, CCDC124, MCRIP1, IGFBP6, NSMCE1, ECHS1, SCARF2, VILL, RCC2, LAS1L, AARS1, PKN3, CD19, MIER2, TSPAN4, ARHGAP33, RHOF, NOXA1, S100A13, ASRGL1, NDUFA3, SLC25A22, CTU2, THRA, DDX11, NCKIPSD, PCBD1, DTYMK, PAOX, LMNB2, SLC29A3, MMP23B, C1orf159, TNNC1, LENG1, MMP17, IMP3, LAG3, CLIC3, CLDND2, FAM229A, NAGA, MTFP1, KLHL26, WNT6, SRP68, JMJD4, LGALS4, MAPK8IP3, AGAP3, SYNE4, MPND, CLN6, ALDH16A1, SIVA1, ZNRD2, GZMB, SLC27A1, PCYT2, PHKG1, NDUFV1, LMF1, GIPC1, FAM178B, RGS9, TUT1, TRAIP, SLC5A10, SLC35C1, JSRP1, C19orf53, FBXO44, FKBP2, PCSK4, MRPS17, ZNF775, UBE2E2, QDPR, CENPX, TMEM121, ZNF444, PLXND1, SPTBN5, TYSND1, VASH1, ASCL2, CHADL, LRRC45, POLD1, PEPD, C19orf47, BTBD2, NOTCH4, EML2, UCKL1, GNB1L, CES4A, C11orf24, FSCN1, NTHL1, TAF6L, ACSF2, LRRC8A, HLA-DRB1, POMT2, RASSF1, MRPL2, ZDHHC4, PMM2, AIMP2, FAM234A, TRMT1, RANGAP1, PEMT, TAGLN, NAT14, IDH2, P2RY8, CACNB3, MRPS12, FOLR2, SIDT2, HSD17B1, SMARCB1, XYLT2, GFER, TCF3, UCN, PIP5K1C, SUSD3, CYP2D6, MAP3K10, GCDH, INTS5, PSMG3, CHLSN, THEM5, ZMYND10, SERPINF1, PCCB, EMC10, EIF3CL, LTBP4, TACO1, SLC46A2, CPSF4, ACBD4, KANK3, MT1X, NRROS, MST1, B9D1, PACS2, MRPL55, ALYREF, EIF5A, TRAP1, TAS1R3, ETV2, WNK2, NSMF, SLC1A7, ATF5, CCDC22, STAP2, PGAP3, PLPP7, ENTPD6, GPR162, POLD2, UPK3A, ERI3, EDF1, PROCA1, TXNRD2, ZSCAN5A, ABCF2, DOK7, EPS8L1, PROB1, SLC35E4, LMBR1L, PSD, SORBS3, ARMC5, ASB13, PELP1, BYSL, RTN1, MAP4K1, TPGS1, ARPC5L, TSPAN17, NBL1, CALHM2, MEN1, SGSM3, FADS3, MROH1, IKBKE, HDHD3, ZNF580, PCED1A, SCARB1, IFRD2, CAMK1, NAA80, FIZ1, FH, COMTD1, ECI1, HSD17B14, RTN4IP1, CPNE7, TMEM161A, SNX32, FLYWCH2, SLC39A13, H1-10, MUTYH, DLGAP3, MVD, WDR81, FBXO2, GPC1, CAPS, SDS, TOP1MT, CXCR3, RABEP2, RNH1, NME3, GNGT2, TECR, NAPSA, DES, TGM1, LYPD2, DDB2, NAGLU, CEP15, SPHK2, RNF26, RASSF4, C3, C8G, SIGMAR1, ACCS, TREX2, GCHFR, SPATC1L, FBXL15, NRL, APRT, PTCH2, RCC1L, OAF, CCDC107, PODXL2, MCM5, ZNF385A, ATP5F1D, PRSS53, FGFBP2, COQ4, AKIP1, TFR2, ZNHIT2, TP53I13, COPZ2, CUTA, SIGIRR, CD40, D2HGDH, ACP5, EXD3, HDAC10, FBXL8, PPDPF, SLC45A3, BIN1, ACP2, CD79A, NPHP4, POMZP3, PHRF1, SLC12A7, CRIP3, NUP62, RHPN1, DUS1L, DPP7, SCX, MC1R, RHBDD3, PLEKHG2, TGFBI, SAMM50, REXO1, EVI5L, SUV39H1, CFAP73, TIMM29, CACTIN, BCKDHA, C8orf82, CLPP, ZNF837, PDK2, SSBP4, PSEN2, RPL28, ICOSLG, INO80E, PNMA6A, PTPRS, SLC25A29, ZSWIM9, HNRNPAB, MUC20, PTGDS, LRFN2, PEA15, TSEN54, CCDC28B, UBXN11, PWWP2B, MRPL38, POLR2I, KIF22, LAMA5, SYNGR1, DUS3L, ANXA6, MOGS, ACAD9, ANTKMT, SPON2, DBNDD2, IL17RE, ZBTB45, CCDC85B, FHIP2B, DHRS4L2, SDF4, TSPAN18, FCSK, CDRT4, VARS1, DMKN, TIPE1, CDK4, IL34, POLR3H, PINX1, THEM6, SLC25A19, SEPTIN9, PPP1R16A, RUSC2, TPRN, SPATA24, CD7, CEP131, VEGFB, SOAT2, CPA5, PLEKHF1, C15orf61, TARBP2, LAMC3, DNPEP, CIROZ, RNF121, YDJC, RRP7A, ZNF362, DEAF1, NR1H3, PTGES2, ESPN, PI4K2A, ARHGEF10L, MRPL37, ARL4D, PICK1, MAFK, POLRMT, RING1, FAM50B, CAPN10, MVK, GNA11, VARS2, ZNF768, ANKRD39, PIDD1, RPS6KA4, PRXL2B, CLCN7, NCR3, ZNF628, DNAJC30, ABHD14A, SLC25A35, ZNF771, NDUFA13, KRABD3, PTK6, EIF3C, RPP25, ZNF593, DHX37, SNRPA, PARP3, TCEAL3, NR2C2AP, KRT72, ARFGAP1, P2RX5, BRICD5, PLA2G15, LIME1, FLYWCH1, LIM2, DOK2, ZNF513, FAAP20, MRPL41, BUD23, UFSP1, PDCD1, CD101, CDK2AP2, NCDN, ADGRB2, B3GNT7, CAPN15, FAM174C, ABHD12, MEI1, FN3K, AVEN, EFNA3, DVL2, DHRS4, PHPT1, DDX54, CCL5, FPGS, TEDC1, ITGB7, KIFC2, CNKSR1, ZNF668, CCR10, BCL2L12, IZUMO4, HRAS, VPS51, REX1BD, KHSRP, AKR7A2, OCM, SNAPC4, MAPK7, PLCB3, PIK3R6, RAB25, PLEKHA4, UCP2, CTSW, EFNB1, PRR29, STK32C, DOT1L, CSTPP1, ISOC2, ARHGEF19, DGKQ, PTRH1, ASPSCR1, BMF, SNX33, CLEC4G, TELO2, PIN1, CLEC10A, CD81, TMEM160, CCDC51, HIRIP3, ADCK5, CD74, GSTP1, GPR68, PPT2, MTG1, ACADS, ACTR1B, PUS1, CENPB, HES6, GSTM4, BOK, DOHH, RITA1, SH3BP1, WDR5, MCM7, GSTM2, RABL6, DEXI, TBC1D24, CDKN1C, IL4I1, SLC29A1, IGSF8, CCDC157, ARL6IP4, RIN1, TMEM53, SCRIB, TMEM109, HSPBP1, QPCTL, DENND6B, CROCC2, PNPO, SLC35B2, LY86, PDGFB, TOMM40, METTL1, JMJD8, SNAPC2, AMBRA1, ZNF500, PDE4A, P2RY6, USE1, CTU1, C1orf35, CCDC71, EPS8L2, IRF3, ADM5, MAD1L1, TRIP10, PLA2G4B, OSBPL5, EEF2, PORCN, NUDT17, BCL7C, CCDC92, PRR22, CSF1R, DHPS, ACOT1, FAHD2A, NR2F6, TSPAN15, C22orf15, VDAC1, EHMT2, EEFSEC, USP5, FEM1A, LRFN4, SLC5A2, FDXR, ADCK2, SH3TC1, TMED3, U2AF1L4, SMAGP, TMIGD2, NEURL2, ZG16B, PPP1R14B, STUB1, DRG2, TUFM, CHCHD10, PDF, PRF1, OCEL1, MFSD12, SLC25A45, NT5C, SHMT2, FBXL19, TCOF1, CREB3L4, FNDC10, HLA-DRB5, PUSL1, BCAT2, BAIAP2L2, MBD3, KHK, RECQL4, ST3GAL3, PES1, DCXR, CDK18, RUVBL2, HSD17B8, NDUFA7, MLC1, ZNF358, NACC1, PAXX, CSTF2, AK1, EBP, MRM1, WDR24, NDUFS7, SNX8, PEX14, TSKS, TMEM44, DBP, PFKP, VAC14, AIFM2, TMEM150A, SCAF1, DMWD, ADAT3, THOP1, METTL26, TNXB, PBX4, ALG1, FARS2, MORN1, OGFOD2, ALKBH6, APOBEC3H, CIAO3, GPBAR1, ITPA, MOB2, IL32, PIGU, PFKL, POMGNT2, HYPK, HGH1, YARS1, KLHL22, FUCA1, CCDC61, YIF1A, LAGE3, GMPPB, ZNF526, KYAT1, EPHX1, NSDHL, PYCR3, TRIM3, PLXNB2, ZNF598, SRM, NR4A1, PRPF31, KCTD11, ZFR2, ZNF511, C20orf96, DHRS3, RBM4, LDHD, CDC42EP1, ZFPM1, SURF2, KCNMB1, VIPR1, RABGGTA, NUBP2, KRTCAP3, PEX10, HS6ST1, NAGS, HCN2, WDR86, NUDT14, SPSB2, FRS3, PGP, SRD5A3, OGFOD3, ZDHHC24, MANEAL, HSD17B10, KCTD17, RAMP1, FBRSL1, TMEM214, SLC4A2, ZNF414, THAP4, ATP6V0E2, CDCA4, HCFC1, NDUFS8, GNLY, PPARD, IDUA, SENP3, ZNF446, CUL7, MCAT, PILRB, ABI3, TAF1C, GSTZ1, FBXL6, AIFM3, SAMD1, FANCG, PRSS21, DOLPP1, SERGEF, PLA2G6, ATP13A2, CHPF, TMEM191B, TRIM74, TBX6, EXOSC5, BTBD6, MYO1G, TBL3, NPDC1, WDR97, RASAL3, WDR83, FKBP4, CIB2, CPSF1, CYC1, HLA-DPB1, ATAD3C, SDR39U1, MPV17L2, NDUFA11, TMPRSS5, NCAPH2, GRAP, COMT, GPR35, GPR153, CYP4F22, CCDC154, CHST12, CYB561A3, SLC16A13, XRCC3, NMRAL1, PRMT1, MRPS2, GLI4, RUSF1, ZSCAN18, RPUSD1, FSD1, FAM167B, ZNF296, CISH, ZP3, FAM43A, DCTPP1, WDR18, SRPRB, FARSA, SNRNP70, B3GALT6, HACL2, PTDSS2, NCOR2, TMEM259, PIGZ, SLC37A2, SDSL, SNTA1, HID1, ADISSP, ACY3, FKRP, NEK8, GRWD1, PHYH, PAFAH1B3, ABHD17A, LTBP3, MATK, REXO4, MIB2, TRMT61A, KRT81, PELI3, TRPM4, PRRT3, PCOLCE, POLR2L, TNFRSF18, FCRLB, CD320, LMNTD2, SREBF1, TMEM102, KMT5C, ATAD3B, NOP2, ATP13A1, AJM1, SPATA20, GOT1, SLC52A2, CLUH, UCK2, HVCN1, PRMT7, CROCC, KRI1, POLE, MLST8, FBF1, TRAF2, HIGD2A, SAC3D1, ACY1, SLC2A6, ALKBH7, B3GAT3, ANKS3, MRPS34, CFAP410, NECAB3, RNF126, TMPRSS6, AVPI1, C1orf216, EVPL, ADCK1, PMVK, HLA-DQB1, GHDC, EPHB3, PAK4, ACAP3, SLC27A5, C19orf73, TPM2, MACROD1, B4GALT7, CCER2, RPP21, THOC6, TRMT2A, NME2, INTS1, EIF3G, HDGFL2, PHYHD1, CHTF18, P4HTM, CERCAM, EEF1D, PRSS57, HSF4, NELFB, MBLAC1, BACC1, EEF2KMT, PAQR7, TMEM129, PTPN7, NCS1, LFNG, XAB2, BMP1, YIPF2, EIF4EBP1, TMUB1, SMYD3, CRTC1, CNDP2, MIEF2, ADGRB1, PPP1R26, GZMH, LRRC27, RAB44, GDPD5, SLC33A2, VIPR2, FBXW9, BLK, NHERF2, RNASEH2A, TIGD5, CAPN12, KRT18, TONSL, TNS2, PSTK, GATD1, ABCB8, RCE1, SLX9, ERCC2, ZNF428, NAGPA, MGMT, CDK10, ENO3, BOP1, TRIM47, SARS2, TKFC, BAHCC1, LHPP, HSD11B1L, G6PC3, GZMM, TESK1, TLE5, NHSL3, SIT1, FAAP100, AKR1B1, TOMM34, TSPAN32, SPPL2B, ALG3, BRF1, ARMC6, CD99, KCNN4, NEIL1, NTN5, QTRT1, NKG7, TOE1, DPP3, SH2D2A, EMD, IGSF22, ENDOG, LMF2, WBP1, NHP2, SLC37A4, BLOC1S4, KLHDC4, EIPR1, TAB1, RGS12, GPR25, DGCR6L, GRAMD4, PRR5, MRPL4, PHETA1, NAAA, MAN2C1, SLC2A4RG, CD68, SCRN2, SLC43A1, CARD9, RRP1, EVA1C, SYMPK, DPYSL4, MSC, TIMM44, SLC38A7, GPS1, IMP4, SLC27A4, NOC4L, RRP9, PLBD2, HAGHL, MXD4, EPHB6, TMPRSS3, FZD2, NAXE, TSFM, SYNGR3, ZDHHC16, SMPD4, SF3A2, GFRA2, DDT, FASTK, CACFD1, ARL2, PCBP4, H2AC25, MON1A, HMGA1, METTL13, WDR54, PSPN, DVL1, TIMM13, SLC45A1, IL17RC, IRF2BP1, SEPTIN1, OXLD1, LRRC14, CEACAM19, NUDT8, DECR2, MED9, LYPD3, BRAT1, HDAC11, MRM2, ZNF579, PPM1J, ATAD3A, PHLDB3, CPAMD8, FAM53A, TNFRSF4, EIF4A1, LONP1, MRM3, NRSN2, ABHD14B
Column: Table_1.xlsx-Sheet1-greenyellow

Genes (527): FBP1, SMIM1, PITPNM2, UBL5, ACKR1, SPINT1, IGFBP2, ISL2, LAIR1, CLDN5, CKB, SDC4, PGGHG, TGFB1, HLA-A, HOOK2, PLD3, ZNF219, AXIN1, LRP3, PPP1R12C, ATG4D, DLG4, TMEM187, PCP2, NAPA, SH2B2, NFKBIB, MYL6B, PEX39, BAX, AHCY, STEAP3, RAB4B, IFT27, TAX1BP3, UBALD2, GBGT1, CPT1B, BAIAP2, FXR2, TSLIG3C, CLPB, WDR83OS, POLA2, ZNF787, NECTIN1, ATP5F1E, NAA10, HEXIM2, LRRC75B, GALK1, P4HB, CFAP119, FHL3, SOWAHD, CTSZ, TMEM255B, TEPSIN, CEBPE, ANG, FAM110A, E2F2, PRR7, NUCB1, HLA-G, MPG, TMED9, PET100, MAP3K11, SERINC2, MAP1S, TRABD, EMILIN1, S100A10, EXOSC4, MAST2, TUBB6, ZC3H3, MARCHF2, ENTREP3, MYO7A, CDK5, MIIP, POMC, GGT1, REEP4, OST4, ABCD1, ATP5PF, CLEC2L, S100A4, CHMP4A, ZFTRAF1, LY6G5C, BATF, SLC7A5, ZNF821, C8orf58, GADD45G, NINJ2, MPDU1, APOM, ILK, GPX4, NCLN, COTL1, STX1A, VSTM1, DCPS, DENND1A, MED26, SF3B5, ARMH1, HYAL3, PHETA2, NUMBL, AQP10, GAPDH, IGHMBP2, EMC3, AAMDC, C1orf122, LRCH4, RHOC, DNASE1L2, TNFRSF8, RNF31, GAA, FAM89B, ELANE, HSD3B7, ARHGAP45, LRRC46, GLYCTK, LGALS12, PROC, LRRC61, CYBA, ENKD1, DEFA3, EMID1, DAPK3, DAD1, ACRBP, ALDH2, IGFLR1, AURKAIP1, ZER1, TFF3, COX5B, C21orf58, CAVIN3, SIL1, FUT7, GEMIN7, ETHE1, TRIM11, CHST2, ANAPC11, SDF2L1, TMEM205, PYCARD, TNNC2, ADAM15, MYL6, MROH6, RRAS, EHD2, CD300LB, PTPA, NFKB2, STARD8, LCAT, CDK11A, HPS6, ZNF865, CFP, NFKBIL1, SLC39A4, SLC75A1, LAMTOR4, BAD, FITM1, CRYBG2, FKBP1B, RFX1, CCDC24, RAB34, MYDGF, ISYNA1, EGLN2, TSPO, PREB, ATP6V0C, POLR1D, COX8A, EIF4EBP3, GALE, DPEP3, MARVELD1, ZGPAT, RABAC1, NCF1, DIPK1B, C19orf25, SEC61B, MICALL2, OSGIN1, JTB, CCDC149, SLC38A5, ELMO3, TXN2, GIPC3, YIF1B, NICOL1, S1PR4, GPAA1, GABARAP, CERS4, SPDYC, SHLD1, UBE2S, RBPMS2, UROD, ETFB, BBLN, ZNRF1, MRPL28, WASHC1, SPATA33, CHMP4B, SNX21, FKBPL, PPME1, TRIP6, ASGR1, JUND, PPP1R35, H2AC20, PROSER2, PSENEN, SIRT6, SRC, RAB40C, YPEL4, GNG7, LGALS1, CHCHD1, GPR137, PF4V1, DEF6, BBC3, NINJ1, PVALB, BAIAP3, SLC39A3, DDRGK1, AGPAT2, PLTP, KRT8, CD300C, MRPL54, NDUFB11, DRC7, CUEDC1, NPC2, MYL5, ALDH4A1, FUZ, PPIB, OXER1, MANBAL, DRC12, ATOX1, MYO15B, NDUFA1, TBXA2R, MICALL1, PEX6, SFRP2, INKA1, PPP1R14A, TST, GET4, C16orf86, RELB, CDC42EP2, DRC4, ACAP1, ZMYND15, NAPRT, PGLS, GSDMD, H2AC8, COMMD4, NDUFB7, TIMP1, ZNF784, MPST, LST1, CITED4, PTMS, PKIG, CHRNE, COX6B1, SAPCD2, TMEM222, LIN37, SMPD2, GNG8, TRIB3, MS4A4E, DYNC2I2, DDA1, RCN3, ZBTB47, CFD, CPVL, ABHD8, SULT1A2, CATSPER1, KRTCAP2, LGALS9C, NDUFS6, ZGLP1, VKORC1, EHD4, MRPL23, CHCHD2, SWSAP1, CHCHD5, IL40, F12, EIF5AL1, AMDHD2, FAM20C, CNTROB, TAF10, FBXW5, KCNQ1, SSR4, ROMO1, KLF16, BORCS6, RNF208, TMEM9, NTAN1, CBX8, TCIRG1, LY6G6F, TMEM158, ANAPC15, H2AJ, HOMER3, SPATA2L, AIF1, CD99L2, TICAM1, RBM42, HCFC1R1, JOSD2, CCHCR1, H2AC18, PSMB10, TTC7A, TNNI2, CLEC11A, IFT122, SEPTIN5, OGFR, TOR4A, CRACR2B, PEX11G, FERMT3, PRSS36, WNT5B, TGM3, ZNF316, MYPOP, SLC67A1, PTPRF, NUDT22, ZDHHC12, SCAND1, MRPL51, LIMS2, TRAPPC5, HMOX1, PSMB3, GNA15, NCKAP5L, RASL11A, SPHK1, TSSC4, GMPPA, BSCL2, CHST8, MCOLN1, THAP8, APCDD1, B3GALT4, MAP1LC3A, TSR3, C1QTNF12, POTEI, PRKAR1B, PTP4A3, RGS10, BEGAIN, DDX39A, SPSB3, TRADD, CACNA2D4, ZBTB22, RFNG, WDR25, SAXO4, WDR45, KCNK7, CORO1B, MED25, ERF, B3GNT8, MRPS18A, H2AX, UPK3B, NAA38, RNPEPL1, SNAI3, GPS2, LAMB2, TANGO2, TUBB4B, MYO1C, CC2D1A, KCNH3, EFNA4, COX6A1, FADS2, PARD6A, ZNF524, SCAMP4, PAQR4, EFEMP2, ACTMAP, PCK2, DHCR7, PLD2, CPTP, PTGIR, EVA1B, BGLAP, CD14, DCST2, AZU1, UBTD1, UQCR10, ZNF213, CCDC9, SLC66A1, BICRA, CHAF1A, INAFM1, SMTN, METRNL, CRELD2, STOML2, LRP1, CLSTN3, ANKRD13D, WARS1, CTSD, ORAI1, PRAF2, GPER1, RENBP, ROGDI, CCDC88B, ACOT7, PTPRN, NUDT1, CTSA, NUDT18, FOXRED1, TFPT, MAP3K6, CDK16, PGAM2, GPX1, RNASEK, RAVER1, HAAO, LILRB1, EPN1, CAPG, H1-2, RNF181, TTYH3, ZNF408, CETN2, GRN, TMEM208, GPX3, IER5L, TUBA1B, NPIPA3, CLTB, XRRA1, PRAM1, TUBA8, AKAP8L, MOSPD3, VENTX, SELENOO, IFI27L2, ZSWIM4, ECM1, CST3, MADCAM1, SPR, SLC66A2, APBA3, HSPB1, SSNA1, ZFYVE19
Column: Table_1.xlsx-Sheet1-lightcyan

Genes (98): RUBCN, HERC5, GRAMD1B, IFI6, AGRN, ETV7, SERPING1, XAF1, RTP4, NEXN, OAS2, CREB3L2, CMTR1, IFI27, CCR1, ZBP1, RSAD2, MX1, OAS1, TRIM5, GBP5, LAP3, PHF11, APOL1, RNF213, BTN3A3, BTN2A2, GALM, GPD2, IFIT5, PARP14, BTN3A1, IFIT1, OAS3, OASL, IFI44, TRIM14, SIGLEC1, CCRL2, SMTNL1, TAP2, HSH2D, PARP12, HELZ2, EIF2AK2, LAMP3, RUFY4, HERC6, GBP4, EPHB2, GBP1, ZNF496, TOR1B, IFIT2, SPATS2L, FBXO39, GBP3, NUB1, IFI44L, DDX60, ZNF684, APOL6, SEPTIN4, SHFL, STAT2, IFIH1, MOV10, ZFYVE26, IFIT3, OTOF, TENT5A, MTHFD2, TRIM6, UBE2L6, RIGI, PLAC8, BATF2, CTSL, GCH1, FANCA, USP18, CMPK2, SCARB2, SP140, PATL2, DHX58, TRIM69, MAD2L1BP, ZCCHC2, SAMD9, SAMD9L, WDFY1, STAT1, FBXO6, EPSTI1, DTX3L, KIAA1958, FAP
Column: Table_1.xlsx-Sheet1-lightyellow

Paper: PMC9670818 (part 2 of 6)
